Paper: PMC7260181
Source: Rummagene, which extracts columns of genes from supplementary tables. Genes are given as human symbols even where the study used another organism, and not in the table's order.

Column: 41598_2020_Article_65521.nxml--Code
Caption: Table **1**  Characteristics of PLGA NPs and Mag-PLGA NPs prepared by nanoprecipitation with and without surface modification. PLGA conc: 1.25% w/v in acetone. Results are mean of three determinations ±SDF1F2F3F4F5F6F7F8F9F10F11
Genes (9): F7, F3, F9, F10, F2, F11, F5, ATP5PF, F8
